Paper: PMC4959917
Source: Rummagene, which extracts columns of genes from supplementary tables. Genes are given as human symbols even where the study used another organism, and not in the table's order.

Column: mmc2.xls-Human_TF_genes-Human_transcription_factor_clusters_based_on_CAGE_analysis
Caption: Supplementary material
Genes (1366): ADNP AEBP1 AEBP2 AFDN AFF1 AFF2 AFF3 AFF4 AHCTF1 AHR AHRR AKNA ALX1 ANKZF1 AR ARHGAP35 ARID1A ARID1B ARID2 ARID3A ARID3B ARID4A ARID4B ARID5A ARID5B ARNT ARNT2 ASCL1 ASH1L ASH2L ATF1 ATF2 ATF3 ATF4 ATF5 ATF6 ATF6B ATF7 ATOH8 ATRX ATXN7 BACH1 BACH2 BARHL1 BATF3 BBX BCL11A BCL11B BCL3 BCL6 BCLAF1 BHLHA15 BHLHE40 BHLHE41 BMAL1 BMAL2 BMP2 BNC1 BNC2 BOLA1 BOLA2 BOLA3 BPTF BRCA1 CAMTA1 CAMTA2 CARHSP1 CASZ1 CBFB CDC5L CEBPA CEBPB CEBPD CEBPG CEBPZ CENPT CERS6 CHAMP1 CIC CIZ1 CLOCK CNOT4 CRAMP1 CREB1 CREB3 CREB3L1 CREB3L2 CREB3L3 CREB3L4 CREB5 CREBBP CREBL2 CREBZF CREM CSRNP1 CSRNP2 CSRNP3 CTCF CTCFL CUX1 CXXC1 DACH1 DBP DBX2 DDB2 DDIT3 DEAF1 DLX1 DLX2 DLX3 DLX4 DLX5 DLX6 DMAP1 DMRT2 DMRTA1 DMTF1 DNAAF9 DNAJC1 DNAJC2 DNAJC21 DNMT1 DNMT3A DNMT3B DPF1 DPF2 DPF3 DR1 DRAP1 E2F1 E2F2 E2F3 E2F4 E2F5 E2F6 E2F7 E2F8 E4F1 EBF1 EBF2 EBF3 EBF4 EGR1 EGR2 EGR3 ELF1 ELF2 ELF4 ELK3 ELK4 EMX2 EN1 EN2 ENO1 EPAS1 ERF ERG ESR1 ESR2 ESRRA ETS1 ETS2 ETV1 ETV2 ETV3 ETV4 ETV5 ETV6 ETV7 EZH1 EZH2 FEV FIZ1 FLI1 FOS FOSL1 FOSL2 FOXA1 FOXC1 FOXC2 FOXD1 FOXF1 FOXF2 FOXJ2 FOXJ3 FOXK1 FOXK2 FOXL1 FOXL2 FOXM1 FOXN1 FOXN2 FOXN3 FOXO1 FOXO3 FOXO4 FOXO6 FOXP1 FOXP2 FOXP4 FOXQ1 FOXS1 FUBP1 FUBP3 GABPA GABPB1 GABPB2 GATA2 GATA3 GATA6 GATAD1 GATAD2A GATAD2B GCFC2 GFI1 GLI1 GLI2 GLI3 GLI4 GLIS1 GLIS2 GLIS3 GMEB1 GMEB2 GON4L GPRASP3 GRHL1 GSC GTF2I GTF3A GZF1 HAND2 HBP1 HDX HES1 HES2 HES4 HES6 HES7 HEY1 HEY2 HEYL HIC1 HIC2 HIF1A HIF3A HINFP HIVEP1 HIVEP2 HIVEP3 HLF HLTF HLX HMBOX1 HMG20A HMG20B HMGA1 HMGA2 HMGXB3 HMGXB4 HMX1 HOMEZ HOPX HOXA1 HOXA10 HOXA11 HOXA2 HOXA3 HOXA4 HOXA5 HOXA6 HOXA7 HOXA9 HOXB13 HOXB2 HOXB3 HOXB4 HOXB5 HOXB6 HOXB7 HOXB8 HOXB9 HOXC10 HOXC11 HOXC4 HOXC5 HOXC6 HOXC8 HOXC9 HOXD1 HOXD11 HOXD3 HOXD4 HOXD8 HOXD9 HSF1 HSF2 HSF4 ID1 ID2 ID3 ID4 IFI16 IKZF2 IKZF4 IKZF5 IRF1 IRF2 IRF3 IRF4 IRF5 IRF6 IRF7 IRF8 IRF9 IRX1 IRX2 IRX3 IRX5 ISL2 JARID2 JAZF1 JDP2 JUN JUNB JUND KAT5 KAT6A KAT6B KAT7 KAT8 KCMF1 KCNIP3 KDM2A KDM5A KDM5B KDM5C KDM5D KHSRP KIAA1549 KLF10 KLF11 KLF12 KLF13 KLF15 KLF16 KLF17 KLF2 KLF3 KLF4 KLF5 KLF6 KLF7 KLF8 KLF9 KMT2A KMT2C KMT2E KRABD5 L3MBTL1 L3MBTL3 LBX2 LCOR LCORL LHX2 LHX6 LHX8 LHX9 LRRFIP1 LRRFIP2 LYAR LYL1 MAF MAF1 MAFB MAFF MAFG MAFK MATR3 MAX MAZ MBD1 MBD2 MBD3 MBD4 MBD5 MBD6 MBNL3 MECOM MECP2 MEF2A MEF2B MEF2C MEF2D MEIS1 MEIS2 MEIS3 MEOX2 MESP1 MGA MIDEAS MIER1 MIER2 MIER3 MIS18BP1 MITF MIXL1 MKX MLLT1 MLLT10 MLLT11 MLLT3 MLLT6 MLX MLXIP MLXIPL MNT MSC MSX1 MSX2 MTA1 MTA2 MTA3 MTF1 MTF2 MXD1 MXD3 MXD4 MXI1 MYBL1 MYBL2 MYC MYCL MYF5 MYF6 MYNN MYRF MYSM1 MZF1 NANOGP8 NCOA1 NCOA2 NCOA3 NCOA4 NCOA5 NCOA6 NCOA7 NCOR1 NCOR2 NEUROG3 NFAT5 NFATC1 NFATC2 NFATC3 NFATC4 NFE2 NFE2L1 NFE2L2 NFIA NFIB NFIC NFIL3 NFIX NFKB1 NFKB2 NFKBIA NFKBIB NFKBID NFKBIE NFKBIL1 NFKBIZ NFRKB NFX1 NFXL1 NFYA NFYB NFYC NHLH1 NKRF NKX3-1 NKX3-2 NOC3L NOC4L NONO NOTO NPAS1 NPAS2 NPAS3 NR0B1 NR1D1 NR1D2 NR1H2 NR1H3 NR2C1 NR2C2 NR2F1 NR2F2 NR2F6 NR3C1 NR3C2 NR4A1 NR4A2 NR4A3 NR6A1 NRF1 NRL NSD2 ONECUT1 ONECUT2 OSR1 OSR2 OVOL1 PARP1 PARP12 PATZ1 PAWR PAX3 PAX6 PAX8 PAX9 PAXBP1 PBRM1 PBX1 PBX2 PBX3 PBX4 PCBP1 PCBP2 PCBP3 PCBP4 PCGF6 PHB1 PHB2 PHF20 PHF5A PHTF1 PHTF2 PITX1 PITX2 PKNOX1 PKNOX2 PLAG1 PLAGL1 PLAGL2 POGZ POU2F2 POU2F3 POU6F1 PPARA PPARD PPARG PPP1R13L PRDM1 PRDM10 PRDM11 PRDM15 PRDM16 PRDM2 PRDM4 PRDM5 PRDM6 PRDM8 PREB PROX1 PRRX1 PRRX2 PSPC1 PURA PURB PURG RARA RARB RARG RBAK RBM22 RBPJ RC3H1 RC3H2 RCOR1 RCOR2 RCOR3 REL RELA RELB RERE REST RFX1 RFX2 RFX3 RFX5 RFX7 RFX8 RFXANK RFXAP RLF RORA RORB RORC RREB1 RUNX1 RUNX1T1 RUNX2 RXRA RXRB RXRG SALL1 SALL2 SALL4 SATB1 SATB2 SCAPER SEBOX SETBP1 SFPQ SHOX2 SIM1 SIM2 SIX1 SIX2 SIX3 SIX4 SIX5 SKI SKIL SKOR1 SLC30A9 SMAD1 SMAD2 SMAD3 SMAD4 SMAD5 SMAD6 SMAD7 SMAD9 SMARCA1 SMARCA2 SMARCA4 SMARCA5 SMARCAD1 SMARCAL1 SMARCB1 SMARCC1 SMARCC2 SMARCD1 SMARCD2 SMARCD3 SMARCE1 SNAI1 SNAI2 SNAI3 SNAPC4 SOHLH2 SOX11 SOX12 SOX13 SOX15 SOX18 SOX4 SOX5 SOX6 SOX8 SOX9 SP1 SP100 SP110 SP140L SP2 SP3 SP4 SP5 SP7 SP9 SPIB SREBF1 SREBF2 SRF SSRP1 STAT1 STAT2 STAT3 STAT4 STAT5A STAT5B STAT6 TADA2A TADA2B TAF1 TAL1 TAX1BP1 TAX1BP3 TBP TBPL1 TBX1 TBX15 TBX18 TBX19 TBX2 TBX20 TBX3 TBX4 TBX5 TCF12 TCF19 TCF20 TCF21 TCF25 TCF3 TCF4 TCF7 TCF7L1 TCF7L2 TCFL5 TEAD1 TEAD2 TEAD3 TEAD4 TEF TERF1 TERF2 TET1 TET2 TET3 TFAM TFAP2C TFAP4 TFB1M TFB2M TFCP2 TFDP1 TFDP2 TFE3 TFEB TGIF1 TGIF2 THAP1 THAP10 THAP11 THAP12 THAP2 THAP3 THAP4 THAP5 THAP6 THAP7 THAP8 THAP9 THRA THRB TLX2 TOE1 TONSL TOPORS TOX TOX2 TOX4 TP53 TRERF1 TRPS1 TSC22D1 TSC22D2 TSC22D3 TSC22D4 TSHZ1 TSHZ2 TSHZ3 TTF1 TTF2 TUB TUT4 TUT7 TWIST1 TWIST2 UBP1 UBTF UNK UNKL USF1 USF2 USF3 VAX2 VDR VEZF1 WDHD1 WIZ XBP1 YBX1 YBX2 YBX3 YEATS2 YEATS4 YY1 ZBED3 ZBED4 ZBED5 ZBTB1 ZBTB10 ZBTB11 ZBTB12 ZBTB14 ZBTB16 ZBTB17 ZBTB18 ZBTB2 ZBTB20 ZBTB21 ZBTB22 ZBTB24 ZBTB25 ZBTB26 ZBTB3 ZBTB33 ZBTB34 ZBTB35 ZBTB37 ZBTB38 ZBTB39 ZBTB40 ZBTB41 ZBTB42 ZBTB43 ZBTB44 ZBTB45 ZBTB46 ZBTB47 ZBTB48 ZBTB49 ZBTB5 ZBTB6 ZBTB7A ZBTB7B ZBTB7C ZBTB8A ZBTB9 ZC3H10 ZC3H11A ZC3H12A ZC3H13 ZC3H14 ZC3H15 ZC3H18 ZC3H3 ZC3H4 ZC3H6 ZC3H7A ZC3H7B ZC3H8 ZEB1 ZEB2 ZFAT ZFHX2 ZFHX3 ZFHX4 ZFP1 ZFP14 ZFP2 ZFP3 ZFP30 ZFP36L1 ZFP36L2 ZFP37 ZFP41 ZFP42 ZFP62 ZFP64 ZFP69 ZFP69B ZFP82 ZFP90 ZFP91 ZFPM1 ZFPM2 ZFX ZFY ZFYVE26 ZGPAT ZHX1 ZHX2 ZHX3 ZIC1 ZIC4 ZIK1 ZKSCAN1 ZKSCAN2 ZKSCAN3 ZKSCAN4 ZKSCAN5 ZKSCAN7 ZKSCAN8 ZMAT1 ZMAT2 ZMAT3 ZMAT4 ZMAT5 ZNF10 ZNF100 ZNF101 ZNF106 ZNF107 ZNF112 ZNF114 ZNF117 ZNF12 ZNF121 ZNF132 ZNF133 ZNF134 ZNF135 ZNF136 ZNF138 ZNF14 ZNF140 ZNF141 ZNF142 ZNF143 ZNF146 ZNF148 ZNF154 ZNF155 ZNF16 ZNF160 ZNF165 ZNF169 ZNF17 ZNF174 ZNF175 ZNF177 ZNF18 ZNF180 ZNF181 ZNF182 ZNF184 ZNF189 ZNF19 ZNF195 ZNF197 ZNF2 ZNF20 ZNF200 ZNF202 ZNF205 ZNF207 ZNF208 ZNF212 ZNF213 ZNF214 ZNF215 ZNF217 ZNF219 ZNF22 ZNF221 ZNF222 ZNF223 ZNF224 ZNF225 ZNF226 ZNF227 ZNF229 ZNF23 ZNF230 ZNF232 ZNF233 ZNF234 ZNF235 ZNF236 ZNF24 ZNF248 ZNF25 ZNF250 ZNF251 ZNF253 ZNF254 ZNF256 ZNF257 ZNF26 ZNF260 ZNF263 ZNF264 ZNF266 ZNF267 ZNF268 ZNF273 ZNF274 ZNF275 ZNF276 ZNF277 ZNF28 ZNF280A ZNF280B ZNF280C ZNF280D ZNF281 ZNF282 ZNF283 ZNF284 ZNF285 ZNF287 ZNF292 ZNF296 ZNF3 ZNF30 ZNF300 ZNF302 ZNF304 ZNF311 ZNF316 ZNF317 ZNF318 ZNF319 ZNF32 ZNF322 ZNF324 ZNF324B ZNF326 ZNF329 ZNF331 ZNF333 ZNF334 ZNF335 ZNF337 ZNF33A ZNF33B ZNF34 ZNF341 ZNF343 ZNF345 ZNF346 ZNF347 ZNF35 ZNF350 ZNF354A ZNF354B ZNF358 ZNF362 ZNF365 ZNF367 ZNF37A ZNF382 ZNF383 ZNF384 ZNF385A ZNF385B ZNF385D ZNF391 ZNF394 ZNF395 ZNF396 ZNF397 ZNF398 ZNF407 ZNF408 ZNF41 ZNF410 ZNF414 ZNF415 ZNF416 ZNF417 ZNF418 ZNF419 ZNF420 ZNF423 ZNF425 ZNF426 ZNF428 ZNF429 ZNF43 ZNF430 ZNF431 ZNF432 ZNF433 ZNF436 ZNF438 ZNF439 ZNF44 ZNF440 ZNF441 ZNF442 ZNF443 ZNF444 ZNF445 ZNF446 ZNF449 ZNF45 ZNF451 ZNF454 ZNF460 ZNF461 ZNF462 ZNF468 ZNF469 ZNF470 ZNF471 ZNF473 ZNF474 ZNF48 ZNF480 ZNF483 ZNF484 ZNF485 ZNF486 ZNF487 ZNF488 ZNF490 ZNF491 ZNF492 ZNF493 ZNF496 ZNF497 ZNF500 ZNF501 ZNF502 ZNF503 ZNF506 ZNF507 ZNF510 ZNF511 ZNF512 ZNF512B ZNF513 ZNF514 ZNF516 ZNF517 ZNF518A ZNF518B ZNF519 ZNF521 ZNF524 ZNF525 ZNF526 ZNF527 ZNF528 ZNF530 ZNF532 ZNF540 ZNF543 ZNF544 ZNF546 ZNF548 ZNF549 ZNF550 ZNF551 ZNF552 ZNF554 ZNF555 ZNF557 ZNF558 ZNF559 ZNF560 ZNF561 ZNF562 ZNF563 ZNF564 ZNF565 ZNF566 ZNF567 ZNF568 ZNF569 ZNF57 ZNF570 ZNF571 ZNF572 ZNF573 ZNF574 ZNF575 ZNF576 ZNF577 ZNF578 ZNF579 ZNF580 ZNF581 ZNF582 ZNF583 ZNF584 ZNF585A ZNF585B ZNF586 ZNF587 ZNF589 ZNF592 ZNF593 ZNF594 ZNF595 ZNF596 ZNF597 ZNF598 ZNF599 ZNF600 ZNF605 ZNF606 ZNF607 ZNF608 ZNF609 ZNF610 ZNF611 ZNF613 ZNF614 ZNF615 ZNF616 ZNF618 ZNF619 ZNF621 ZNF622 ZNF623 ZNF624 ZNF625 ZNF626 ZNF627 ZNF628 ZNF629 ZNF639 ZNF641 ZNF644 ZNF646 ZNF649 ZNF652 ZNF653 ZNF654 ZNF655 ZNF66 ZNF660 ZNF662 ZNF664 ZNF665 ZNF667 ZNF668 ZNF669 ZNF670 ZNF671 ZNF672 ZNF674 ZNF675 ZNF676 ZNF677 ZNF678 ZNF680 ZNF681 ZNF682 ZNF684 ZNF687 ZNF688 ZNF69 ZNF691 ZNF692 ZNF695 ZNF696 ZNF697 ZNF699 ZNF7 ZNF70 ZNF700 ZNF701 ZNF703 ZNF704 ZNF706 ZNF707 ZNF708 ZNF709 ZNF71 ZNF710 ZNF711 ZNF713 ZNF714 ZNF717 ZNF718 ZNF721 ZNF724 ZNF726 ZNF730 ZNF737 ZNF74 ZNF740 ZNF746 ZNF747 ZNF749 ZNF75A ZNF75D ZNF76 ZNF761 ZNF763 ZNF764 ZNF765 ZNF766 ZNF768 ZNF77 ZNF770 ZNF771 ZNF772 ZNF773 ZNF774 ZNF775 ZNF776 ZNF777 ZNF778 ZNF780A ZNF780B ZNF782 ZNF783 ZNF784 ZNF785 ZNF786 ZNF787 ZNF789 ZNF79 ZNF790 ZNF791 ZNF792 ZNF793 ZNF799 ZNF8 ZNF800 ZNF804A ZNF805 ZNF808 ZNF81 ZNF813 ZNF814 ZNF816 ZNF821 ZNF823 ZNF827 ZNF829 ZNF83 ZNF830 ZNF835 ZNF836 ZNF837 ZNF839 ZNF84 ZNF841 ZNF843 ZNF844 ZNF845 ZNF846 ZNF85 ZNF853 ZNF860 ZNF875 ZNF878 ZNF879 ZNF880 ZNF891 ZNF90 ZNF91 ZNF92 ZNF93 ZNFX1 ZSCAN1 ZSCAN12 ZSCAN16 ZSCAN18 ZSCAN2 ZSCAN20 ZSCAN21 ZSCAN22 ZSCAN23 ZSCAN25 ZSCAN26 ZSCAN29 ZSCAN30 ZSCAN31 ZSCAN32 ZSCAN5A ZSCAN9 ZUP1 ZXDB ZXDC ZZZ3
